Paper: PMC10763469
Gene lists read by software from the paper's tables and supplementary files (Rummagene). Names were converted to human gene symbols, whatever the organism studied; row order is not kept.

Column: 40104_2023_965_MOESM4_ESM.xlsx-Foglio1-Unnamed_10
Caption: CNVR identified in the present study, 676 (57.7%) did not incorporate any genes and **4**  Additional file 4. List of CNVR and respective annotated genes
Genes (249): MINAR1, PTP4A1, CXCL12, TIMM17A, TDRD3, ST8SIA1, ANGPT1, DHRS4, PAX9, GFPT1, PRLHR, GAD1, ELMO1, GABRG2, POT1, NUF2, TRPV1, ADCYAP1, PTBP1, POSTN, EPS15, TNFRSF13B, G2E3, DPH6, TNKS2, FOXP2, LAMA1, ZDHHC13, MLXIPL, CUX1, GPATCH2, EPHA3, DNAAF11, NKAIN2, H3-3B, NACC2, BCKDHB, ATP6V0D2, ARHGAP15, CLSTN1, SEMA6B, DMAC2L, VRK1, VTI1A, LRPAP1, MEOX2, PRIM2, ADAM23, VDAC2, AMIGO2, KCNIP4, EIF3M, SLC39A9, CDC42BPA, BAK1, CISD1, SF3A1, PKP4, SCN9A, SH3KBP1, TAOK3, KITLG, PTPA, COX7A2L, RPAP3, XCL1, RGS7, SERINC1, GPM6A, LPP, TES, OLFML3, AGA, CNTN2, TFEC, GTF2A2, EWSR1, SOX11, PRTG, ZNF326, PTHLH, DNTT, NPRL2, CAMKMT, HCRTR2, LRP5, PSMD14, TOX, SDK1, RAB40C, PDGFD, CTSO, NCOA1, WNT2B, FMN1, CHN1, IRX1, PTCHD4, TNS3, RPL36, SLC38A4, TMEM164, EPYC, NUCB2, FOXG1, ACBD5, AMY2A, NTS, CDH8, PUM1, IKBKB, ROR1, ASIP, TMEM121, PRRG1, DDX1, SSB, RGS6, ATP6AP2, NUB1, CINP, EYA4, TBC1D22A, SEMA3A, MPPED2, RAB9A, TENM2, VIP, SSTR1, USP10, TBL1X, TOP3B, UCHL1, SP3, RET, HDAC2, UGGT2, YTHDF3, CTBP1, WFDC1, CDH20, NCF4, TSKU, PIK3R5, CCSER2, MAGI2, ANKH, TLL1, ACSBG2, FANCA, BAZ2B, EFNB2, MED27, RAB5A, RHOBTB1, ATP6V1E1, TADA1, TNFSF15, CDH4, RPL34, ASCC3, GRM5, OSER1, FBXO32, SYTL1, TAF12, ARHGEF3, ELAVL1, CHRNA7, VAV2, CTCFL, SEMA3D, YES1, STK11, CDH11, BFSP2, SAMSN1, NRXN3, ATP6V0C, PEX2, MTMR3, NLGN1, TMX3, UVRAG, FSTL4, SPON1, DMD, PNPLA8, LMBR1, NCDN, NEK7, ZBTB48, SSU72, GDF9, RORA, PPIL2, ANKS1B, IMMP2L, NFRKB, ADSS2, GJA1, CCDC43, AHR, DDX10, SLIT2, DEPDC1, YIPF7, MORF4L1, SLC17A6, PCDH10, POMT1, DBX1, CAPN2, LSM5, ELOVL5, PRRX1, AHCYL1, CDCA7L, STX8, GLI2, TRAP1, IL16, PDCD6IP, TSHR, NELFB, NUDT5, PARP4, P4HA1, GSN, STK38L, GRIN1, GPR39, CBL, PEAK1, UNC5B, MYEF2, PPP2R5C, PCMTD1, TMEM128, FGR, MAB21L2, DLK1, AGRN, CD38, YWHAE, WWOX, COL17A1, HSF1, NTRK1
